Source: Rummagene, which extracts columns of genes from supplementary tables. Genes are given as human symbols even where the study used another organism, and not in the table's order.

Genes (25): ACE2, ANPEP, APOB, CDH17, CLCA1, CPS1, DEFA5, DMBT1, FABP1, GBA3, GDA, HSD17B2, KRT20, LGALS4, MTTP, MUC13, OLFM4, PCK1, RBP2, REG4, SI, SLC26A3, SLC5A1, SPINK4, TMPRSS15
Column: v1.xml-Table_1-Unnamed_1

Genes (10): CDH17, DEFA5, FABP1, KRT20, LYZ, MUC13, MUC5AC, MUCL3, OLFM4, REG4
Column: v1.xml-Table_2-Marker

Paper: PMC2917327
